Source: Rummagene, which extracts columns of genes from supplementary tables. Genes are given as human symbols even where the study used another organism, and not in the table's order.

Genes (18): FAT4, ARID1A, PIK3R1, NSD1, KMT2C, FAT1, CTCF, RNF213, CHD4, EP300, PTEN, KMT2D, ATM, TRRAP, FBXW7, TP53, PIK3CA, ZFHX3
Column: 12885_2020_7161_MOESM1_ESM.xlsx-Sheet1-Unnamed_1
Caption: were sorted by different cancer stages and histology features (Fig. 2a and Supplemenatary Table **1**)  Additional file 1: Supplementary Table 1. The list of genetic variants at baseline

Paper: PMC7385901
